Paper: PMC10163623
Gene lists read by software from the paper's tables and supplementary files (Rummagene). Names were converted to human gene symbols, whatever the organism studied; row order is not kept.

Column: nihms-1893130.nxml--Abbrev
Caption: by ALS, and with the exception of ALS2, is inherited in a dominant manner (**Table 1**)  Summary of mutations identified for ALS-associated cytoskeleton genesALS2DCTN1KIF5ANFPRPHPFN1SPASTTUBA4A
Genes (8): NFASC, PFN1, PRPH, KIF5A, DCTN1, TUBA4A, SPAST, ALS2
